Paper: PMC7654371
Source: Rummagene, which extracts columns of genes from supplementary tables. Genes are given as human symbols even where the study used another organism, and not in the table's order.

Column: 1415-4757-GMB-43-4-e20200054.nxml--DEGs
Caption: and 17 miRNAs (Figure 3A). Top 5 DEmRNAs, DEcircRNAs, and miRNAs are shown in **Table 3**  The top 5 DEGs, DEcircRNAs, and miRNAs in ceRNA networkZNF385ATRPS1SLC9A9THAP1DIRC2
Genes (5): SLC49A4, SLC9A9, THAP1, TRPS1, ZNF385A

Column: 1415-4757-GMB-43-4-e20200054-s2.xls-Sheet1-Genetics_and_Molecular_Biology
Caption: - The list of differentially expressed mRNAs between LUSC and LUAD  Click here for additional data file
Genes (615): AADAC, ABCC3, ABCC6, ACAD8, ACAP2, ACCS, ACOX2, ACOXL, ACP6, ACSF2, ACSL5, ACTA2, ADAMTSL2, ADD3, ADGRD1, ADGRF5, ADGRV1, AGAP9, AHCYL2, AKAP17A, AKR1E2, ALCAM, ALDH7A1, ALOX15B, ALS2CL, ALYREF, AMOTL1, ANKDD1B, ANKRD10, ANKRD24, ANXA1, ANXA4, AOAH, AP2M1, APOBEC3B, ARFGEF3, ARHGAP40, ARHGAP42, ARHGEF17, ARHGEF26, ARHGEF38, ARMC9, ARRDC3, ARSL, ASL, ASS1, ATAD3B, ATOH8, ATP10A, ATP11A, ATP1B1, ATP9A, AZGP1, AZIN2, B3GALNT1, B3GNT5, B4GALNT2, BAHCC1, BCAM, BCL11A, BCL11B, BEAN1, BICD2, BID, BLMH, BTBD9, BTC, C2orf92, C4A, C4B, CACFD1, CACNB1, CADPS2, CAPN12, CAPN13, CAPN2, CAPN3, CAPN8, CCL19, CCND1, CCNJL, CCNL2, CCNO, CD151, CD164L2, CD177, CD55, CD99L2, CDC42EP1, CDC42EP5, CDK5R1, CDK6, CDKL2, CEACAM6, CENPN, CENPQ, CENPU, CENPW, CEP112, CFAP221, CFI, CGN, CHDH, CHRM3, CHST7, CISH, CLDN3, CLDN4, CLIC6, CLK4, CLPTM1L, CMTM4, COBL, COL15A1, COL16A1, COL21A1, COL4A3, COL4A4, COL8A1, COMP, CORO1C, COXFA4L2, CP, CRACR2B, CREB3L1, CRIP2, CRLF2, CRYAB, CSAD, CSTA, CSTB, CTH, CTSC, CTSH, CTTN, CYB5A, CYB5R2, CYP2S1, CYP4X1, CYP4Z1, DAAM2, DCLK2, DCUN1D1, DDAH1, DEPTOR, DES, DGKD, DGKG, DIP2B, DIP2C, DMRTA1, DNAH11, DNAH14, DNAH5, DNAJA1, DNAJB1, DNASE1L3, DNHD1, DOCK5, DOK4, DPP4, DRAM1, DRC8, DUSP14, DYNLL1, EDA2R, EGFL6, EIF4EBP1, EIF4G1, ELF3, ELF4, ELFN2, EMC6, ENC1, EPHA10, EPHA2, EPHA7, EPOR, ERGIC1, ERRFI1, ESYT3, ETV1, EVA1A, EVA1C, F8A1, FA2H, FAAH2, FABP5, FAM117B, FAM149A, FAM174B, FAM193B, FANK1, FBXL2, FBXL8, FBXO44, FCSK, FEN1, FGFRL1, FGL2, FHDC1, FHIT, FHL2, FHOD1, FMO5, FOLR1, FOXA1, FOXA2, FOXN2, FSCN2, FYTTD1, GADD45G, GALE, GALNT10, GANC, GBP2, GBP4, GBP5, GCSAM, GDF11, GDF15, GEM, GGT5, GINS2, GLIS3, GLS, GNA13, GNA14, GOLT1A, GPC4, GPNMB, GPR39, GPRC5C, GPX4, GRAMD2B, GSTA1, H3C1, HAL, HCAR2, HCAR3, HCLS1, HEMK1, HENMT1, HERC6, HES4, HHIP, HID1, HMGB2, HNF1B, HOPX, HPSE, HSD17B7, HSF4, HYI, ICA1, ICAM5, IDUA, IFI16, IFI44, IFI44L, IGF2BP2, IGF2BP3, IGFN1, IGIP, IL12RB2, IL17RB, IL1A, IL1RAP, INHBB, IRAG1, IRX3, IRX5, IRX6, ITGA3, ITGA6, ITGA9, ITGBL1, ITPR3, KCNE4, KCNK5, KCNQ3, KIF12, KIFC3, KLRG2, KRT18, KRT7, KYAT1, LCAT, LENG8, LLGL2, LMNTD2, LMO3, LMO7, LONRF2, LPAR5, LPCAT1, LRG1, LRIG1, LRRC20, LY6G6C, LYPD2, MAFK, MAGI2, MAGI3, MALL, MAMDC4, MAPK8IP3, MATN3, MBD2, MBIP, MCTP2, ME3, MEA1, MEGF6, MFSD2A, MGLL, MGME1, MGRN1, MGST2, MICAL2, MICALL2, MID1IP1, MLLT11, MLPH, MMP15, MMP28, MPP7, MPRIP, MRAP2, MRC2, MRNIP, MRPL47, MRPS25, MST1R, MTAP, MTSS1, MTURN, MTUS1, MUC1, MUC21, MVP, MXRA8, MYC, MYO5C, NAALADL2, NAPSA, NAV2, NCMAP, NDRG4, NECTIN3, NEIL1, NFATC4, NFE2L2, NHSL1, NISCH, NKX2-1, NMNAT2, NNMT, NOD1, NOMO3, NOP10, NOXA1, NPDC1, NPHP4, NPL, NR2F1, NRN1, NSUN7, NT5C1A, NTM, NTRK2, NTS, NUDT16L1, NUP210L, OAS2, OBSL1, OCLN, OGT, OR51B4, OSTF1, OVOL2, P2RY1, P4HTM, PABPC1L, PAK2, PALM3, PAM, PAPSS1, PARL, PARM1, PCYT1A, PDCD10, PDE4C, PDGFA, PFKFB2, PFN4, PGAP4, PGGHG, PGM2, PHLDA3, PHLDB2, PHYKPL, PIGA, PIGR, PKIB, PKP2, PLA2G10, PLAAT3, PLAC8, PLAGL2, PLBD1, PLIN5, PMAIP1, PMEPA1, PNMA2, PODN, PON1, PON3, POU2F3, PPFIA2, PPP1R12B, PPP1R9A, PRKAB1, PRKCZ, PRKG2, PRKX, PRNP, PRR15L, PRR36, PRSS22, PRSS8, PSORS1C1, PTDSS1, PTPRE, PTPRG, PTPRU, QTRT1, RAB17, RAB7A, RAI14, RANBP17, RAP1GAP, RAPGEF3, RASSF7, RASSF9, RBP1, RBPMS, RGL3, RHBDF1, RHOBTB2, RNF13, RNF145, RNF207, RORC, ROS1, RPF1, RSRP1, RTKN2, RTN4RL2, RTP4, S100A11, S100A12, S100A8, S1PR5, SAA1, SALL4, SAMD11, SAMD9, SAMD9L, SBNO2, SCEL, SCGB3A1, SCGB3A2, SCNN1B, SDC4, SDR16C5, SELENBP1, SELL, SEMA6A, SERINC2, SERPIND1, SEZ6L2, SFTA2, SFTPB, SGSM3, SH2D3A, SH3BP1, SHANK2, SHC3, SHROOM1, SHROOM3, SIAH2, SIGLEC14, SIK1, SIL1, SIPA1L2, SLC12A4, SLC12A6, SLC22A3, SLC22A31, SLC25A16, SLC25A2, SLC25A27, SLC25A29, SLC25A37, SLC26A9, SLC29A2, SLC34A2, SLC43A1, SLC43A3, SLC44A4, SLC46A2, SLC49A4, SLC67A1, SLC6A20, SLC6A6, SLC7A8, SLC9A5, SLC9A9, SMARCD3, SMIM10L2A, SMIM14, SMIM22, SMPDL3B, SNED1, SNRPD3, SNX16, SNX21, SNX25, SNX30, SORBS2, SORCS2, SOSTDC1, SPATA6L, SPDEF, SPNS2, SPON1, SPP1, SPRR2A, SPRY1, ST3GAL5, ST6GALNAC4, STEAP4, STK32A, STK33, STXBP1, SUSD2, SYT7, TC2N, TDRD10, TDRKH, TENT5A, TGFBR3, THAP1, THBS3, THRB, TJP3, TLE2, TLE6, TMC5, TMEM119, TMEM125, TMEM163, TMEM234, TMEM243, TMEM63A, TMEM92, TMEM98, TMPRSS2, TNFRSF10B, TNFRSF19, TOX3, TP53I11, TPM1, TRIM66, TRPS1, TSPAN15, TSPAN33, TSPAN8, TTC6, TUBA1C, TUBB4B, TUSC3, TXNDC11, UBE2L6, UBE2S, UBTD1, UBXN10, UVSSA, VASN, VAV3, VSIG10L, VSTM2L, VWA1, VWA2, VWA7, WDR6, WDR86, WDR90, WFDC10B, WFDC2, WFDC3, WNT2B, WSB1, WTIP, WWC1, XG, XKRX, XXYLT1, YBX1, YWHAZ, ZDHHC9, ZNF267, ZNF385A, ZNF883
